Paper: PMC9886283 (part 95 of 238)
Gene lists read by software from the paper's tables and supplementary files (Rummagene). Names were converted to human gene symbols, whatever the organism studied; row order is not kept.

Column: Table1.XLSX-target_module_dn_symbol-Unnamed_51
Caption: Click here for additional data file
Genes (2346): A2M AACS AARS1 ABCC10 ABCC4 ABCD1 ABCD2 ABCE1 ABCF3 ABCG4 ABHD10 ABITRAM ABL1 ABLIM1 ABLIM3 ACADS ACAT1 ACBD3 ACKR4 ACLY ACO2 ACOT13 ACOT9 ACP1 ACP5 ACP6 ACTB ACTL6B ACTN3 ACTR1B ACTR2 ACTR6 ACVR1 ACVR2A ACVRL1 ADAM10 ADAM22 ADAMTS2 ADAMTS6 ADAMTSL2 ADAP2 ADARB2 ADCY1 ADCY3 ADGRG2 ADGRL2 ADH1C ADH5 ADI1 ADISSP ADM ADO ADORA3 ADPGK ADPRH ADSL ADTRP AFG3L2 AFTPH AGA AGBL5 AGER AGFG2 AGO4 AGPAT4 AGTPBP1 AK2 AK5 AKAP9 AKR1B1 AKR7A2 AKR7A3 AKTIP ALCAM ALDH18A1 ALDH1A3 ALDH5A1 ALDH7A1 ALDH9A1 ALDOA ALG3 ALG6 ALOX15B AMBRA1 AMD1 AMFR AMPH ANAPC1 ANAPC15 ANAPC5 ANGPT2 ANGPTL4 ANK1 ANKEF1 ANKRD2 ANP32A ANP32B ANXA4 ANXA5 ANXA7 AOC2 AOC3 AOX1 AP1G1 AP1M2 AP3B1 AP4E1 AP4S1 AP5Z1 APAF1 APEX1 APH1B APIP APOBR APOD APOL1 APP APPBP2 APPL1 APRT AREL1 ARF4 ARF5 ARFGAP3 ARG2 ARHGAP12 ARHGAP24 ARHGAP25 ARHGEF10 ARHGEF9 ARID4B ARID5A ARL14 ARL15 ARL2 ARL2BP ARL5A ARMC8 ARMH3 ARNT2 ARPC1A ARPC4 ARPC5 ARPP19 ARSA ARSD ARSJ ARVCF ASCC3 ASF1B ASH2L ASL ATF1 ATF3 ATF5 ATF6 ATG101 ATG4B ATMIN ATP11B ATP13A1 ATP1B1 ATP2C1 ATP5F1B ATP5IF1 ATP5MC1 ATP5MC2 ATP5MC3 ATP5PF ATP5PO ATP6AP1 ATP6V0B ATP6V0E1 ATP6V1C1 ATP6V1D ATP6V1E1 ATP6V1H ATR ATRNL1 ATXN2 AUNIP AURKA AURKAIP1 AXL B4GALT4 B4GAT1 B9D1 BAAT BACH1 BAD BAG6 BAHD1 BAK1 BANF1 BAZ1A BBIP1 BCAM BCAP29 BCAP31 BCAS3 BCAT1 BCAT2 BCL7B BECN1 BEND5 BEST1 BIK BIRC5 BLMH BLVRA BLVRB BMS1 BNC1 BNIP3 BOLA1 BOP1 BPNT2 BRAF BRCA1 BRCA2 BRD3 BRD3OS BRPF1 BTG2 BTN3A1 BUB1 BUB3 BUD23 BUD31 BZW1 C14orf132 C1D C2CD5 C3orf18 C5AR1 C6orf62 CA8 CAAP1 CAB39 CABYR CACFD1 CACNA1C CACNA2D1 CACNA2D3 CACNG3 CALCOCO1 CALCOCO2 CALU CAMK2B CAMSAP2 CANT1 CANX CAP1 CAPN6 CAPNS1 CAPZA2 CAPZB CARF CARHSP1 CASC3 CASK CASP1 CASP3 CAST CASZ1 CAV1 CAVIN3 CBFA2T2 CBLC CBS CBX1 CBX3 CBX5 CCDC106 CCDC121 CCDC134 CCDC57 CCDC85B CCDC86 CCIN CCN5 CCNA2 CCNB1IP1 CCNB2 CCND1 CCR4 CCT3 CCT4 CCT5 CCT7 CD151 CD1C CD226 CD2AP CD300C CD320 CD34 CD44 CD53 CD59 CD7 CD81 CD83 CD86 CD9 CDADC1 CDC123 CDC14A CDC20 CDC23 CDC25A CDC25B CDC27 CDC34 CDC42 CDC45 CDC5L CDC7 CDCA8 CDH2 CDH8 CDIP1 CDK1 CDK14 CDK2AP1 CDK4 CDK5 CDK7 CDKAL1 CDKL1 CDKN3 CDON CEBPB CELF2 CELF3 CELSR1 CELSR2 CEMIP2 CEND1 CENPA CENPI CENPM CEP104 CEP131 CEP164 CEP250 CEP290 CEP295 CEP43 CEP55 CEP63 CEP72 CEP97 CERS6 CETN2 CETN3 CFAP46 CHAC1 CHAF1B CHEK1 CHEK2 CHERP CHMP1A CHMP3 CHMP4A CHMP7 CHORDC1 CHPF CHRNA10 CHRNB1 CHST1 CIAO3 CISH CIT CKAP4 CKB CKS2 CLCN2 CLDN10 CLDN15 CLDN5 CLEC10A CLEC11A CLEC1A CLEC5A CLGN CLIC4 CLIC5 CLINT1 CLIP3 CLN8 CLNS1A CLPB CLSTN1 CLTB CLTC CLU CLUL1 CMA1 CMC2 CMKLR1 CNDP2 CNGA1 CNIH3 CNN3 CNNM1 CNOT7 CNOT9 CNPY3 COA1 COA3 COG2 COL17A1 COL18A1 COL4A5 COL5A3 COL8A2 COL9A1 COL9A2 COLEC12 COMMD3 COMMD4 COMMD8 COMMD9 COMT COPB2 COPS3 COPZ1 COPZ2 CORO1A COTL1 COX11 COX15 COX4I1 COX6B1 COX7A2 COX8A COXFA4L2 CPE CPLX2 CPNE3 CPSF6 CRABP2 CREB3L2 CRELD1 CREM CRK CRKL CRMP1 CROCC CRTC1 CRYBG3 CRYL1 CSE1L CSF1 CSK CSNK1G1 CSNK2A2 CSPG4 CSRP1 CST3 CSTB CSTF1 CSTPP1 CTNND1 CTNS CTPS1 CTPS2 CTSD CUX2 CX3CL1 CXCL10 CXCL9 CYB561D2 CYBA CYBC1 CYC1 CYLD CYP20A1 CYP2D6 CYP4F11 CYP4F3 CYTIP DAG1 DAGLA DAPK3 DARS1 DBF4 DBF4B DBN1 DBT DCAF15 DCAF17 DCHS1 DCLRE1A DCPS DCTD DCTN2 DCTN5 DCXR DDAH1 DDB2 DDR1 DDT DDX10 DDX18 DDX19A DDX27 DDX39A DDX46 DECR2 DEF6 DENND3 DENR DEPP1 DEPTOR DERA DFFA DHCR24 DHCR7 DHDDS DHFR DHRS3 DHRS7 DHX58 DIP2C DIPK1A DIPK2B DLD DLG2 DLGAP1 DLGAP5 DLX5 DMTN DNAAF2 DNAH17 DNAJA3 DNAJB1 DNAJB14 DNAJB9 DNAJC1 DNAJC10 DNAJC13 DNAJC2 DNAJC24 DNAJC28 DNM1 DNM1L DNMT3A DOC2A DOK2 DOK5 DOP1B DPF2 DPF3 DPH2 DPH5 DPP4 DRAP1 DROSHA DSC1 DTL DTX3 DUS2 DUSP11 DUSP7 DUSP8 DYM DYNC1I1 DYNC1LI2 DYNC2H1 DYNLT3 E2F4 E2F8 E4F1 EAF2 EBNA1BP2 EBP ECH1 ECHS1 EDAR EDEM1 EDEM2 EDF1 EDIL3 EDN1 EED EEF1A1 EEF1D EEF2 EEIG1 EFCAB14 EFHD2 EFL1 EFNB3 EGR4 EHD3 EHMT1 EIF1 EIF3F EIF4A3 EIF4EBP1 EIF4ENIF1 EIF5 EIF6 ELAPOR1 ELMO2 ELOVL6 EMC8 EML3 EMP2 ENAH ENG ENO1 ENO2 ENOPH1 ENOSF1 ENPP2 ENY2 EPB41L4A EPHA1 EPHB1 EPHX2 EPM2A EPRS1 EPS15 ERAL1 ERAP1 ERBB3 ERBIN ERG28 ERGIC2 ERH ERI3 ERICH1 ERMP1 ERO1A ERP29 ESYT1 ETFA ETFB EVC EVPL EXO1 EXOC7 EXOSC4 EXOSC9 EXPH5 EZH2 F2R FABP5 FAF2 FAM110B FAM120A FAM163A FAM216A FAM222B FAM32A FAM8A1 FAN1 FARP1 FASTKD2 FAT1 FAU FAXDC2 FBN1 FBXL2 FBXO21 FBXO38 FBXO5 FBXO7 FBXW2 FCGBP FCRL2 FDPS FDX1 FEN1 FERRY3 FEZF2 FGF9 FGFR2 FHIT FHL2 FIRRM FKBP15 FKBP1A FKBP3 FKBP4 FLCN FLNB FLRT3 FLT1 FLT4 FOLR3 FOXC1 FOXJ2 FOXN1 FOXN3 FOXO3 FOXO4 FOXP3 FPR1 FRG1 FRK FRMD4B FRY FRZB FSTL1 FUS FUT1 FXN FXR2 FZD1 FZD10 FZD9 G3BP1 G6PC3 GAA GABBR1 GABBR2 GABRA4 GABRB1 GABRB3 GABRE GADD45A GADD45GIP1 GAL3ST1 GALE GALNT10 GALNT11 GALT GAMT GAPVD1 GAS6 GATD3 GBP2 GCK GCLM GDAP1 GDF15 GEMIN2 GFPT1 GFUS GGA3 GGCT GGPS1 GGT5 GINS2 GINS4 GIPC1 GLB1 GLOD4 GLRX GLRX3 GMDS GMIP GMPPA GMPR2 GNA11 GNA15 GNAS GNB2 GNB5 GNG12 GNG7 GNL3 GNL3L GNPDA1 GNPTAB GNRH1 GOLGA4 GOLGA7 GOLGB1 GOLPH3 GPAA1 GPATCH2L GPATCH8 GPC3 GPI GPN3 GPR161 GPR162 GPR183 GPR19 GPR20 GPR22 GPR85 GPR87 GPRC5A GPSM2 GPSM3 GPX3 GRB2 GRIA4 GRIK1 GRIN1 GRIN2C GRK6 GRN GRP GRPEL1 GRSF1 GRWD1 GSS GTPBP2 GTPBP3 GTPBP4 GTPBP8 GTSE1 GUSB GYG1 GYG2 GYPC GZMH GZMK H2BC12 HADH HADHA HADHB HAND2 HAT1 HAUS4 HBP1 HCK HDAC2 HDAC5 HDDC2 HDGFL3 HDHD5 HDLBP HERC3 HEY1 HGF HGS HIPK2 HIRIP3 HK1 HK2 HLA-DOB HLCS HLX HMG20B HMGCS1 HMGN2 HMGN4 HMOX1 HNRNPA1 HNRNPA2B1 HNRNPA3 HNRNPDL HNRNPL HNRNPR HNRNPUL1 HOMER1 HOXA2 HOXA4 HOXB7 HOXC4 HOXD10 HPD HPGDS HPN HPS1 HRK HROB HS3ST1 HSD11B2 HSD17B10 HSD17B3 HSD17B8 HSF2 HSPA1A HSPA8 HSPB3 HSPBP1 HSPD1 HSPH1 HTR2A IARS2 ICA1 ICAM2 ICE2 ICMT IDO1 IDS IER5 IFFO1 IFNAR1 IFT140 IFT27 IFT56 IFT70A IFT74 IGBP1 IGF2R IGFBP2 IGFBP7 IGSF9B IL10 IL12RB2 IL13RA2 IL15RA IL1A IL1B IL1RAPL1 ILF2 ILF3 ILK ING3 INHBB INPP1 INPP5J INSR INTS13 INTS3 INTS5 INTS6 INVS IPO13 IQGAP2 IQSEC3 IRAK4 IRX4 ISOC2 IST1 ITGA1 ITGA3 ITGAE ITGAL ITGAV ITGB1BP1 ITGB3BP ITGB5 ITGB6 ITGB7 ITPR2 ITPR3 ITSN2 IVD JADE1 JAG1 JHY JMJD1C JMJD6 JPT1 JUN KANK1 KANK3 KANSL1L KARS1 KAT6A KATNBL1 KATNIP KBTBD2 KCNA1 KCNB1 KCNC1 KCNC4 KCND1 KCNE4 KCNH6 KCNIP2 KCNJ2 KCNJ3 KCNK10 KCNK2 KCNMB3 KCNMB4 KCNN3 KCTD17 KCTD5 KDM6A KDM8 KDR KHDRBS1 KHSRP KIAA0586 KIAA1549L KIDINS220 KIF11 KIF14 KIF15 KIF17 KIF18B KIF20A KIF2C KIF4A KIF5B KIFC1 KIN KLC1 KLF7 KLF8 KLHDC3 KLHDC4 KLHL23 KLHL29 KLHL4 KLK13 KMO KNOP1 KPNA4 KPNA6 KRCC1 KREMEN2 KRT10 KRT31 KRT32 KRT75 KRT9 LAGE3 LAMB3 LAMB4 LAMC1 LAMTOR3 LANCL1 LAP3 LARGE1 LARP1 LASP1 LAX1 LBP LBR LCK LDAH LDHA LDHB LDLRAD4 LETMD1 LFNG LGALS1 LHFPL6 LHX6 LIG1 LILRA5 LILRB3 LILRB5 LIMS1 LIMS2 LIN7C LITAF LMNB1 LMO3 LONP1 LPGAT1 LPP LRIG1 LRIG2 LRP10 LRPAP1 LRRC1 LRRC14 LRRC32 LRRC41 LRRC59 LRRC61 LRRC8E LRRTM4 LSM1 LSM2 LSM3 LSM4 LSM5 LSM6 LTN1 LUC7L LUZP2 LY6G6C LYPLA1 LYRM4 MACF1 MACROD1 MAD2L1 MAG MAGED1 MAK MAN2A2 MAP2K3 MAP2K7 MAP4K2 MAP4K5 MAPK10 MAPK3 MAPK6 MAPK7 MAPK8 MAPK9 MAPKAP1 MAPKAPK2 MARCKS MARCKSL1 MARK1 MAST2 MAT2B MATCAP2 MAU2 MAX MBTD1 MBTPS1 MCC MCL1 MCM10 MCM2 MCM4 MCM6 MCM9 MCTP2 MCUR1 MDH2 ME1 MECP2 MED1 MED16 MED17 MED6 MED8 MEGF6 MEIS2 MEPCE MERTK MEST METAP2 METRN METTL13 METTL16 METTL18 METTL22 MEX3D MFAP3 MGAT3 MGAT4A MGAT4B MGAT4C MGST3 MIA3 MICAL1 MID2 MIEF1 MIER2 MIF MIPEP MIS18A MKRN2 MLEC MLH1 MLST8 MMD MNT MOB3B MOG MORF4L1 MOSPD3 MPG MPI MPRIP MPZL1 MPZL2 MRAS MRFAP1L1 MRNIP MRPL12 MRPL17 MRPL19 MRPL20 MRPL23 MRPL24 MRPL33 MRPL34 MRPL40 MRPL42 MRPL46 MRPS12 MRPS16 MRPS2 MRPS31 MRPS33 MRPS34 MRPS7 MS4A2 MSH6 MSN MSR1 MSRA MST1R MTERF3 MTG1 MTHFD1 MTHFD2 MTIF2 MTMR14 MTMR3 MTMR4 MTOR MTRF1 MTSS1 MTSS2 MUC5B MUS81 MVD MVK MVP MYBPC3 MYBPH MYCBP MYCBP2 MYF5 MYH14 MYL6 MYL6B MYO15B MYO1C MYO5A MYO5C MYO9B MYOC MYOM1 N4BP1 NAA15 NAA50 NAB1 NAB2 NACA NACAD NAGA NAIP NAMPT NAP1L1 NAP1L2 NARS1 NASP NBEA NCAPD2 NCAPG NCAPH NCF2 NCK2 NCOA3 NCOA4 NCOR2 NDC1 NDC80 NDUFA1 NDUFAF3 NDUFB11 NDUFC1 NDUFS8 NDUFV1 NEBL NECAP1 NECTIN3 NEIL3 NEK4 NEK7 NELFB NENF NEO1 NEU1 NEUROD6 NFIB NFKBIA NFKBIE NGDN NGRN NHLH1 NHP2 NIN NIPA2 NIPBL NIPSNAP1 NIT1 NIT2 NLGN3 NMT1 NNAT NOC3L NOL9 NOP16 NOP56 NOSIP NPC2 NPDC1 NPIPB3 NPLOC4 NPM1 NPM3 NPTN NR1D2 NR2F2 NR2F6 NR4A3 NRDE2 NRG2 NRIP1 NRL NRSN2 NRXN1 NSD1 NSD2 NSDHL NSMF NT5M NTAN1 NTF3 NUBP2 NUCKS1 NUDCD3 NUDT15 NUDT18 NUMA1 NUP188 NUP210 NUP42 NUP54 NUP58 NUP62 NUP85 NUP88 NUSAP1 NVL NXF3 NXPH3 OAT ODC1 OGA OGG1 OGN OLFML1 OLFML2A OLFML2B OLFML3 OMG OPA3 OPLAH OR10H3 OR12D3 ORAI3 ORC1 ORC3 ORM1 ORMDL2 OSBPL10 OSGIN2 OTUD4 OVOL1 OVOL2 OXA1L OXLD1 OXSM OXSR1 P2RX1 P2RY1 P3H1 P4HA2 PA2G4 PADI2 PAFAH1B3 PAICS PAK1 PAK3 PAK4 PAK5 PAMR1 PAPOLA PARD6A PARM1 PARP12 PARP2 PARPBP PATJ PBK PBX3 PBXIP1 PCBD1 PCBP4 PCCB PCDH12 PCDHA9 PCDHB6 PCDHGC3 PCGF2 PCK2 PCLAF PCM1 PCMT1 PCNA PCNP PCNX1 PCOLCE2 PCSK2 PCTP PCYOX1L PCYT1B PDCD10 PDCD4 PDCD5 PDE3B PDE6B PDE7B PDGFRA PDGFRB PDHA1 PDHB PDHX PDIA5 PDLIM7 PDPK1 PDPR PDS5B PDZK1IP1 PEBP1 PEF1 PEG10 PEPD PERP PEX10 PEX16 PEX19 PEX2 PFDN1 PFDN6 PFKFB3 PFKFB4 PFKP PFN1 PGAM1 PGAP6 PGD PGLS PGM1 PGPEP1 PGRMC1 PHACTR2 PHACTR4 PHB2 PHF10 PHF2 PHF20 PHGDH PHKG1 PHLDB1 PHYHIP PI4K2A PIAS4 PIGA PIGQ PIK3CA PIK3IP1 PIKFYVE PILRA PIN1 PIP4K2B PITPNA PITRM1 PKNOX2 PLA2G15 PLA2G5 PLCD1 PLCG1 PLEKHA1 PLEKHA5 PLEKHB1 PLEKHB2 PLEKHG3 PLEKHM1 PLEKHO1 PLIN3 PLK1 PLOD1 PLOD2 PLOD3 PLSCR4 PLXNA1 PLXNB1 PLXNB2 PLXNB3 PMAIP1 PMF1 PMP22 PMPCA PNMA2 PNOC PNP PNPLA4 PNPLA6 POFUT1 POLA2 POLD2 POLD3 POLDIP3 POLE POLG2 POLI POLR2A POLR2B POLR2D POLR2G POLR2I POLR2L POLRMT POMP POP4 POPDC2 POU2AF1 PPA2 PPAT PPDPF PPFIA4 PPFIBP1 PPID PPIE PPIH PPM1E PPP1CB PPP1CC PPP1R12A PPP1R16B PPP1R1A PPP1R2 PPP1R3A PPP1R8 PPP2CB PPP2R1A PPP2R2A PPP2R3C PPP2R5A PPP4R2 PRC1 PRCP PRDM10 PRDX1 PRDX4 PRELP PREP PRG4 PRIM1 PRIM2 PRKACA PRKACB PRKAG1 PRKAG2 PRKCSH PRKCZ PRKG1 PRMT1 PRMT2 PRMT5 PROM1 PRP4K PRPF39 PRPF4 PRPF40A PRPS2 PRR7 PRSS16 PRSS3 PSG2 PSIP1 PSMA3 PSMA4 PSMA5 PSMA7 PSMB4 PSMB5 PSMB7 PSMB8 PSMC3IP PSMC6 PSMD13 PSMD4 PSMD8 PSME1 PSME3 PSME4 PSMG1 PSMG2 PSRC1 PTDSS1 PTGER4 PTGES3 PTK2 PTOV1 PTP4A2 PTP4A3 PTPN12 PTPN22 PTPN3 PTPRB PTPRD PTPRF PTPRH PTPRK PTPRO PTPRR PTPRT PTTG1 PTX3 PUF60 PURA PUS1 PVR PWP1 PXDC1 PXDN PXMP2 PYCR1 PYGL PYGM QDPR QPRT QSOX1 QTMAN R3HCC1 RAB11B RAB11FIP2 RAB13 RAB1B RAB22A RAB27A RAB29 RAB32 RAB33B RAB38 RAB3B RAB5A RAB5IF RAB8A RABAC1 RABEPK RACGAP1 RAD51AP1 RAE1 RALA RALB RAMP2 RAN RANBP1 RANBP3 RANGAP1 RAP1A RAPGEF2 RAPGEF3 RARRES1 RASA1 RASAL2 RASL12 RB1 RBBP5 RBBP7 RBCK1 RBL1 RBM14 RBM15B RBM25 RBM34 RBM41 RBM5 RBMX RBP4 RBPMS RCAN1 RCAN2 RCBTB1 RCBTB2 RCN1 RCN2 RDH11 RDH5 REC8 REEP2 REEP4 REL RELA REPIN1 RETREG2 REXO4 RFC2 RFC3 RFC4 RGCC RGS16 RGS17 RGS4 RHBDD3 RHBDF2 RHCE RHOA RHOC RIC3 RIMBP2 RIMS3 RIN3 RIPK4 RIT2 RLIG1 RMI1 RMND1 RNASEH1 RNASEH2A RNF10 RNF114 RNF138 RNF167 RNF220 RNF24 RNF44 RNF6 RNGTT RNMT RNPEPL1 RORC RPA1 RPA3 RPH3AL RPIA RPL10A RPL13A RPL14 RPL15 RPL22 RPL23A RPL24 RPL26 RPL27 RPL32 RPL34 RPL35A RPL36 RPL36AL RPL37 RPL38 RPL4 RPL41 RPLP1 RPLP2 RPN1 RPP30 RPS13 RPS14 RPS15A RPS19 RPS20 RPS24 RPS27A RPS29 RPS3 RPS3A RPS4X RPS4Y1 RPS6 RPS6KA1 RPS6KA2 RPS6KA4 RPS6KA6 RPS8 RPS9 RPSA RREB1 RRM1 RRM2 RRP1B RSBN1 RTCB RTL8A RTN3 RTRAF RUBCN RUBCNL RUFY1 RUNX1T1 RUVBL1 RUVBL2 RWDD1 RWDD2B RXRA RYBP RYK RYR2 S100A11 S100A13 S100A6 S100A8 S1PR5 SACM1L SACS SAMSN1 SAP130 SAP18 SAP30 SAR1A SARAF SARDH SBSPON SC5D SCAF4 SCAF8 SCAND1 SCARF1 SCD SCN4A SCN8A SCP2 SCPEP1 SCRN1 SDHAF3 SDHB SDHC SDHD SEC11A SEC13 SEC16A SEC23A SEC23IP SEC31A SEC61A1 SEC61B SECISBP2L SEL1L SEL1L3 SEMA3A SEMA4D SENP3 SENP7 SERBP1 SERGEF SERP1 SERPINA1 SERPINA7 SERTAD3 SET SETD1A SETDB1 SF1 SF3A3 SF3B1 SF3B2 SF3B5 SFMBT1 SFN SFRP4 SFXN1 SGPL1 SGSH SGTA SH2B2 SH2B3 SH2D2A SH2D3A SH3BP5 SH3GLB1 SHB SHCBP1 SHMT1 SHOC2 SHOX2 SHROOM2 SIAH1 SIGLEC8 SIGLEC9 SIRT2 SIRT4 SIVA1 SKIC8 SKP1 SLAMF7 SLC14A2 SLC22A5 SLC25A12 SLC25A20 SLC25A22 SLC25A37 SLC26A4 SLC2A1 SLC2A11 SLC35A1 SLC35B1 SLC35F2 SLC37A4 SLC3A2 SLC43A1 SLC49A3 SLC4A3 SLC4A4 SLC4A7 SLC67A1 SLC6A11 SLC6A13 SLC6A8 SLC6A9 SLC7A10 SLC7A4 SLC7A5 SLC9A2 SLFN12 SLIRP SMAD1 SMAGP SMARCC1 SMARCE1 SMC4 SMG6 SMNDC1 SMO SMYD2 SNAP29 SNAPC1 SNAPC4 SNCA SNCB SNED1 SNF8 SNPH SNRNP200 SNRNP25 SNRNP40 SNRNP70 SNRPB2 SNRPD1 SNRPD2 SNRPD3 SNRPE SNRPF SNRPG SNTB2 SNUPN SNW1 SNX13 SNX17 SNX19 SNX27 SNX4 SNX6 SOCS1 SOCS7 SORD SOX15 SOX17 SOX3 SOX5 SPAG5 SPAG7 SPDL1 SPG21 SPHK1 SPIN1 SPOCK3 SPOP SPRED2 SPRY1 SPSB1 SPTAN1 SPTBN2 SPTBN5 SPTLC2 SQSTM1 SRCAP SREBF1 SRP54 SRP72 SRPRB SRPX2 SSBP1 SSNA1 SSR1 SSR4 SSRP1 SSX7 ST3GAL2 ST6GAL1 STAB1 STAMBP STAP1 STARD5 STAT3 STK17B STK25 STK4 STN1 STOML2 STRAP STUB1 STX17 STX4 STX8 STYK1 STYXL1 SUGP2 SULT1A1 SULT1E1 SUN2 SUOX SUPT7L SUSD5 SUV39H1 SUV39H2 SUZ12 SYMPK SYN1 SYNCRIP SYNJ2BP SYP SYPL1 SYT13 SYT5 TAC1 TACC3 TACSTD2 TAF10 TAF1B TAF6 TAF6L TAGLN TAL1 TANC2 TANK TAOK2 TAOK3 TARBP2 TATDN2 TAX1BP3 TBC1D13 TBC1D17 TBC1D22A TBC1D4 TBCB TBKBP1 TBL1X TBP TBPL1 TBX6 TCEAL4 TCERG1 TCF7 TCN1 TDP1 TECR TEF TELO2 TERF2IP TES TESK1 TEX10 TFAP2A TFAP2C TFAP4 TFE3 TFG TGDS TGFB1I1 TGFBI THAP11 THAP12 THAP7 THNSL1 THOC6 THTPA THY1 TIAL1 TIMELESS TIMM13 TIMM8A TIMM9 TIPARP TIPIN TJP1 TJP2 TJP3 TK1 TKFC TKT TM2D1 TM7SF2 TM9SF2 TM9SF3 TMC6 TMCC2 TMCO1 TMED10 TMED3 TMEM106C TMEM109 TMEM132A TMEM14A TMEM168 TMEM184B TMEM204 TMEM242 TMEM258 TMEM259 TMEM50A TMEM53 TMEM59L TMEM8B TMEM97 TMEM9B TMLHE TMOD1 TMOD2 TMSB10 TNFAIP3 TNFRSF10B TNFRSF10D TNFRSF11B TNFRSF14 TNFRSF21 TNFSF15 TNIP1 TNIP2 TNK1 TNKS TNNI3 TNNI3K TNPO2 TOB2 TOE1 TOM1L2 TOMM34 TOP2A TOP3A TOR1A TP53AIP1 TP53BP1 TP53BP2 TP73 TPBG TPI1 TPM1 TPPP3 TPRKB TPSB2 TPX2 TRAF1 TRAK2 TRAPPC2 TRAPPC3 TRAPPC6A TRAPPC8 TRAPPC9 TREX2 TRIB3 TRIM14 TRIM15 TRIM25 TRIM28 TRIM32 TRIM46 TRIM52 TRIP10 TRIP6 TRMT112 TRMT13 TROAP TRPC6 TRPM2 TRPM3 TSC22D2 TSHZ2 TSKS TSNAX TSNAXIP1 TSPAN14 TSPAN15 TSPAN4 TSPAN6 TSPO TSR1 TSR3 TTC1 TTC19 TTI1 TTI2 TTLL1 TTYH1 TUBA4B TUBB TUBB4A TUBB4B TUBG1 TWF1 TXK TXN TXNL1 TXNRD1 TYK2 TYMP TYMS TYW2 TZMP1 UBA3 UBE2A UBE2C UBE2D1 UBE2D2 UBE2G1 UBE2O UBE2S UBE2Z UBE3A UBE3C UBL4A UBR4 UCHL1 UCK2 UNC119B UNC13B UNC45A UPB1 UPF3B UQCR10 UQCR11 URM1 USB1 USE1 USF2 USP1 USP12 USP13 USP18 USP19 USP22 USP27X USP33 UTP11 UTP3 VAMP1 VAPA VAT1 VBP1 VCPKMT VDAC1 VEGFA VEGFB VEZF1 VGLL4 VIPAS39 VIPR1 VLDLR VOPP1 VPS13C VPS16 VPS26A VPS28 VPS37C VPS4A VPS8 VRK1 VRK2 VSIG4 WASF2 WDCP WDFY3 WDR12 WDR19 WDR37 WDR43 WDR47 WDR82 WDTC1 WFDC1 WFDC2 WIPF2 WIPI2 WIZ WNT5A WSB2 XBP1 XPC XPO1 XPO7 XPOT XRCC5 YARS1 YARS2 YBX3 YIPF2 YJU2B YME1L1 YOD1 YPEL5 YTHDC1 YTHDF2 YWHAB ZBBX ZBED2 ZBED5 ZC3H11A ZC3H7A ZCCHC10 ZCCHC4 ZDHHC6 ZFP2 ZFP36 ZFR ZFYVE26 ZKSCAN7 ZKSCAN8 ZMPSTE24 ZNF132 ZNF133 ZNF136 ZNF146 ZNF154 ZNF165 ZNF174 ZNF184 ZNF195 ZNF197 ZNF217 ZNF224 ZNF225 ZNF226 ZNF250 ZNF253 ZNF254 ZNF264 ZNF268 ZNF273 ZNF277 ZNF292 ZNF3 ZNF318 ZNF324 ZNF34 ZNF350 ZNF384 ZNF391 ZNF395 ZNF419 ZNF440 ZNF444 ZNF446 ZNF451 ZNF484 ZNF500 ZNF550 ZNF557 ZNF609 ZNF629 ZNF654 ZNF711 ZNF768 ZNF93 ZNRD2 ZSWIM8 ZW10 ZWILCH ZWINT
